Paper: PMC12869243
Source: Rummagene, which extracts columns of genes from supplementary tables. Genes are given as human symbols even where the study used another organism, and not in the table's order.

Column: mmc1.docx-10-Targets_for_5-MTHF
Genes (17): TPI1 OTC PCK1 PDHB NOS2 PLA2G2A KYAT1 CDA AGXT IMPDH2 TK1 ADH5 PDE4D CAT PYGL NMNAT1 ALDOA

Column: mmc1.docx-11-Targets_for_anthocyanins; mmc1.docx-13-Targets_for_anthocyanins
Genes (12): AMY1A PYGL UCK2 AKR1B1 HK1 CD38 TYMP GSR ADH1B PCK1 PTGS2 XDH

Column: mmc1.docx-12-Targets_for_5-MTHF
Genes (18): AGXT CDA IMPDH2 PDE4D GALE KYAT1 PYGL NOS2 PCK1 TK1 ADH5 CAT OTC TPI1 PLA2G2A PDHB NMNAT1 ALDOA
